Paper: PMC7410168 (part 2 of 2)
Source: Rummagene, which extracts columns of genes from supplementary tables. Genes are given as human symbols even where the study used another organism, and not in the table's order.

Column: ppat.1008678.s007.xlsx-Fig1c-Gene_Symbol
Genes (1814): PSMA6, ZNF30, TPI1, MYO7A, OGA, ISG15, GFI1B, RPS18, APLP2, SLC8A1, KIAA0513, SHISA9, SLC39A14, NPAS3, EXT2, HOXD3, DPPA4, SOCS2, MDK, NDFIP1, FZD4, PTK2B, KCNS1, PLEKHA2, RAD51B, LRRC8C, HHLA2, PRDM14, COBLL1, MAP2K6, NID2, TMC6, PENK, CYYR1, RCC2, TCF23, HOXD1, FOXK2, EHBP1L1, CHST12, SNX22, ZNF827, TMEM91, OSCAR, GPR88, IQSEC3, ABCC8, PPP1R3C, TPM1, PACSIN1, ASAP2, CORO1C, UMODL1, STAB1, TRIB1, NRP2, KRT40, SYNJ2, SCARF1, LCK, EMX1, RNF180, NISCH, ANTXR2, LRIT2, VDR, CALN1, POLR2J2, TPST2, SLC30A8, CPN1, GPR84, CELSR1, SH3BP5, CDK5R1, SATB1, BLTP2, LCP2, OR10A3, DZIP3, HAO2, FHIT, NIPSNAP3B, DLGAP3, HMGCLL1, SLC22A11, TMEM109, CEACAM1, RSAD2, COQ5, C8orf34, MAML2, NOL4, OLFML2B, GTSE1, TUBB, NIN, HCN4, GSAP, FNIP2, SORBS3, TCERG1, PKIB, ZNF93, HLA-DRB1, CSTA, ADAP2, NTNG1, GADD45G, RIN3, EIF4E, PDPN, INPP5B, FOSL2, SSBP2, JAZF1, PIWIL1, SARM1, LIN9, ENTREP2, CAPN2, ADCYAP1, ACAT2, TNR, PRLR, MAGEL2, AVIL, SLC7A7, FCMR, BLK, SLC2A9, CNGA1, CAPSL, ZNF875, CHD7, CD247, EFHB, CD81, WDFY3, DGKZ, RARB, SEMA3A, RPN1, EIF4G1, MAPRE3, DYNC1I1, ACADSB, ZBTB2, RPL37, IL6, EEF1A2, LGALS12, SORCS1, TGM2, TAAR5, FIBIN, EPHB3, COL12A1, CSMD1, ARSB, MYLK, LPCAT1, PRKAR1B, ALX1, HLA-DRA, ANXA5, TASP1, SACK1A, KCNH5, SLC22A1, DZIP1L, EHD1, HDAC11, ITM2C, TRIM42, RAB5C, DTNBP1, DOK2, NALCN, TLCD4, SLC2A5, AGO2, INA, MASP1, ASXL1, TBX21, CCL18, PPFIBP2, PYY, ATP5MC3, HSPA2, TTBK1, PTPN9, ZNF285, KCNK5, SLC43A2, CHD5, HNRNPF, UNC5B, SPAG17, TP53I13, CCSAP, EVX2, CACNA1C, MMP9, KRT82, CFAP91, CAPN5, H3-3B, TGM7, NFATC1, RBMS2, TFAP2B, ALDH3B2, PLEKHG5, CCDC88C, TRIM27, MTLN, PTPRE, FXYD2, S100A8, SDCBP, UBE4A, HEXD, TEX44, DNAI3, GDF6, MPZL3, SYNGAP1, HSDL1, NRCAM, DPEP2, CCDC71, RPRML, ARMC3, GAP43, ADAMTS13, OR7C1, HDAC7, TLL2, CARS1, RNF112, NOD1, ARTN, CALB2, SLC7A8, SIM2, LY6E, SPOCK1, FAM170B, IGDCC4, TAB2, C8orf58, VWF, VPS50, RPTOR, FOXK1, CAVIN3, ACSS1, TUT4, RIN1, BTBD3, RYR2, JAKMIP1, ANXA8L1, ZNF267, IFITM1, SLC22A17, CTDP1, H6PD, DOP1B, PTGDR, IGFBPL1, LRRN1, ZNF772, MMEL1, SACK1H, TLE1, MACIR, SEMA3B, SHANK2, MTNR1B, SLC6A17, REC114, CCNJL, SMAD3, RGL3, PTGER2, TMC7, RAI1, CD68, EPCAM, ARID5B, PTPRR, MSRA, CCND3, SOX21, PRKG1, TMCO6, PRKCZ, RASGRP3, ADAR, VEPH1, PABPC4L, SLC6A5, STOML3, GCK, RYBP, STIM1, SF3B3, PLXDC1, EHD4, FOXI2, TNFRSF21, NHEJ1, CPLX1, GFAP, TRIM10, LRATD1, CORO6, KLF2, NEDD4, TBX2, CLDN9, LYRM9, SUN1, CCR9, OC90, CHRM2, PLK3, CFDP1, TNNT3, CSF2RB, RAB32, PTPRZ1, STRA6, MYO5B, OR11A1, SNAP91, PCDH1, TNFAIP6, PRDM11, TP73, C3, ITGA5, ZC3H8, SLC44A4, DIP2C, ZFP2, CTSZ, ZIC4, ECE2, GSE1, ME3, DST, TLCD3B, GDF7, RAB1A, ALOX5AP, PRF1, ITSN2, IGFL3, MTCL3, CLCN7, BMP7, HOXA3, BCL11A, SPN, GABBR1, EGFLAM, TREML2, LAMA3, SLC17A6, IKZF4, IGDCC3, KCNQ1, NUAK1, RTP5, ADAP1, TRIM31, TLK1, PBK, FLT3, VAX1, PLEKHH3, FURIN, CLDN17, FAS, PPP1R18, KLC1, CMIP, ZNF462, LIMS2, RUNX3, COPS4, CHGA, EPN2, MMP23B, ATOX1, DBNL, CMPK2, VPS26C, GAK, ANO2, GTF2IRD1, ABHD2, AGBL2, EHD3, ARL4C, HRH1, EPS8L1, MYO1C, MAVS, LIME1, ADGRL2, ZNF607, ZNF644, PANK1, NEK6, CD7, SLC13A5, CHRNA4, ARHGEF10, LMX1A, SST, DSCAM, IQSEC1, SPSB4, QRFPR, UTRN, TNKS, ZNF350, CKLF, OR5H1, C22orf15, PCDHB12, TMEM140, PPP2R2C, STEAP4, THRB, SESN1, TEX101, TNS1, NKX1-2, PWWP2B, ZCCHC2, ZNF454, PRKCQ, SLC6A16, SLITRK3, AKAP12, NHERF2, A2ML1, PIK3R1, HEY1, ASCL4, AHNAK2, ASTN2, DYSF, CSMD3, FOXB1, WBP1L, MMP8, FLT1, UBASH3A, PLEKHA6, DDO, COG1, TOX2, HELZ2, TENM4, PCDHB11, USP29, PCDHB13, UNCX, CASKIN1, NANOS1, CRYGD, GSG1L, SLC35F3, ATP2C2, CIROZ, FOXO1, PLEKHM3, NRBP1, TBC1D9, ZNF222, IRF7, DLGAP1, PLSCR1, XYLT1, SLC29A1, CBFA2T3, MEGF6, ZNF727, TMEM154, IRF2BPL, SLC1A3, BDNF, ARHGEF28, STX1A, HECW1, ADNP2, IGSF21, TRPC4, PCDHGA1, BTLA, CD27, LTBP2, CERS5, PGK2, ABLIM1, AREG, SH3PXD2B, IRAG1, NFE2, NSRP1, RAD51AP2, LRRC47, APOBEC3D, NFATC4, NEFM, PIK3R6, MAGI3, ANKRD29, MKRN1, KANK4, PITPNC1, C1QTNF7, ANKLE2, CXXC5, HS6ST1, ARL4D, GALNT5, TREH, IL36B, SLC17A7, NRXN1, LIMK2, B3GALNT1, KIF3B, CYTIP, RTP2, WNT7A, EGFR, PLK2, CAPN9, CA10, AGPAT4, HMHB1, PRXL2B, ESPN, TMEM132C, SLC20A2, DRAM1, SLITRK5, KIAA0319L, PRTG, ZNF395, NEUROD2, ALDH3B1, TLR6, TLL1, COL7A1, HLA-A, NKX6-2, MSH4, ARID3A, MAL, UCP1, RBM47, NPHS1, GRHL3, ZNF879, CHL1, GNG4, EBF1, SFXN2, OTX1, NRF1, DGKA, VIPR2, SORBS2, EXOC4, TMEM52, S100A2, EPHA7, SSUH2, PTPN6, BTG4, RTN4, SAA1, XKR6, FZD7, SIM1, FOXG1, ABR, P2RX1, KCTD3, PDLIM4, LSAMP, PAX3, ZEB2, HMGB1, NCK2, BANF2, CA13, OSBPL2, RPS6KA2, IKBKE, GC, LMO2, NET1, BCL2L10, ERICH1, GNG7, SOX9, SPRED2, FOXF1, KLHL29, ADAM12, KCNIP2, DNMT3A, SIAH2, IPCEF1, CAST, HMX2, RBMS3, CNTNAP5, CBX4, ZNF141, CAMTA1, AMOTL1, AAAS, CDH24, HIBADH, KCNK15, NINL, MS4A4A, HK1, AQP9, EOGT, ZSCAN9, ARHGAP20, ZNF793, DAGLB, TSPAN4, NOXO1, SPINK2, LRP5, NTSR2, PARVG, FBLIM1, MATN2, CACHD1, SPATA6, CCL11, DAPP1, RPS6KB2, SCN4A, MOBP, DUSP5, PLCB4, DAB2, VGLL3, HECA, TTYH2, TOP2B, CAMK1D, HSPE1, ACP3, GAS7, CHRNB2, GRHL2, TPK1, IFNGR2, CTLA4, SLC11A1, IL21R, SACK1B, SH2B2, NOS1, PPFIA4, PLAGL1, TFDP1, PAX9, TLR2, OR2H1, KLF16, ZNF572, FCHO1, ADCY5, CLEC4A, FMNL2, NBPF3, ANAPC15, ZNF790, SYT3, VSTM4, MLXIPL, RXRG, DIS3L2, CFAP61, BACH2, GUSB, SPECC1L, MAD1L1, EYA4, STN1, IL21, MUC4, ST6GALNAC2, KHDRBS2, ZNF318, ADORA2A, OR6P1, CYP4X1, CCR2, AGRN, RAB38, ZC3H7A, KCNQ2, BFSP2, TRAF3IP2, LNX1, CDH23, MSC, USP18, KLHL30, SLC49A3, IGFBP3, OR6B3, IRX6, GP5, UGT3A2, LRRK1, PCSK2, MARCKS, FITM1, NUGGC, CHST8, MT1G, RABIF, DECR2, HCN2, SNX16, TMEM128, KDM6B, VPS13D, PCDHB7, PNOC, ESR1, TMEM26, ZPBP2, TMEM190, MCF2L, KRT23, KCNH7, PTPN14, MAP7, SPATA31H1, MGLL, MAPKAPK2, MLLT10, CFAP206, S100A16, CDPF1, NOL4L, OSBPL5, FAM222A, RPP21, TMEM71, RSU1, NEK5, CCL1, PRDM16, RBFOX3, C10orf90, SLC6A15, KCNC4, BRF1, SLC6A12, PCYOX1, TMEM175, CDK18, GULP1, ITGA11, MUC21, RGS1, GNB5, GAL3ST1, UBR4, CDH3, ALK, FEZF2, ZFYVE9, CARD11, NOTCH4, DPP6, AQP1, CMC1, KCNB1, MUC12, CERT1, PLXND1, ADCY10, TGM5, ASGR2, HRC, SNRPB2, SLC12A5, PLCH1, NUDT3, CNGA3, ACY3, GLRA1, PKN3, TTC9B, LPIN2, VNN2, BCO1, TRIM25, AHR, PPP4R4, TPO, CEP350, ZNF223, SGTA, GLMN, RNF217, NELL1, UGGT2, RTP1, LDHC, PAQR9, POU6F2, RNASE3, MAG, TMEM132D, MAP4K4, SLC9D1, ROBO1, CLDN3, CUX1, CDK5R2, ST6GAL2, EDIL3, ZNF667, RAB34, PTEN, PLA2G2F, IL20, DKK4, RGS10, CEP15, SKI, CYRIA, PPP1R9A, MYO3B, CDCP1, COL4A2, ATP11A, LEMD2, HLA-B, RPS3A, PNMA8B, DAB1, SLC39A12, C3AR1, PREX2, CRIM1, KAT6B, ANGEL2, TFAP2A, ATP6V1H, ZC3H4, NXPH3, GDAP2, AADACL2, HS3ST4, EMILIN2, GALNT6, GDF15, LRRC3B, LANCL2, DEF8, LAMA5, UBTD1, ZMAT4, UPK3A, HPGDS, COBL, SHCBP1, KLHDC7B, CCN2, FGFR2, COMTD1, DNAJC6, ASIC2, NR4A3, SLIT3, SMTNL2, SND1, RAB19, GIMAP7, PDXK, PRR15L, HTATIP2, CEMIP, FRMD3, CXCR5, DOCK9, MB, ATP5F1E, IFI44L, SDK1, CLINT1, GABRB3, FOLH1, CSNK1G1, PIWIL4, CSRNP1, CXCL12, CCNY, CEBPB, HFE, IRGQ, KLF11, RHCE, NAB1, FHIP2A, LIMCH1, SH3BP1, IRAK3, CLNK, KSR2, TUBB3, GPC5, STK38L, INTU, GATA4, MECOM, TMEM244, TAPT1, STK40, PDE4B, SMAD7, LCLAT1, HGD, KRT83, CRAMP1, FANCC, NEUROD1, JAK2, CAVIN2, FYCO1, OSBPL6, PRR13, UNC93A, KLHL18, CRB2, CACNG5, HPCAL1, CD79A, CTNND2, ONECUT3, ADCY4, BEST3, CCDC198, CLEC16A, ZAN, HTR6, LYPD6, ALDH1A2, CFAP300, ZNF577, SCNN1D, DUSP6, PCLO, SLCO3A1, SBNO2, PTS, ZNF782, AGBL4, STPG2, UGT3A1, MX1, BSN, ZNF280D, FBLN2, PCDH9, PIGS, CIMAP2, SYNDIG1, SPATS2L, NOTCH1, OR2L13, LGMN, TMED3, DNA2, FGGY, STK17A, OR52E4, R3HCC1, SEZ6, RFX8, AKAP11, GRIK3, GSTM5, RUFY1, C10orf53, BTNL2, IMPDH2, CNMD, SLC2A10, PTOV1, SAMD4A, CCDC57, TTC39C, NQO2, CYP7B1, GNG12, SH3TC1, ZNF609, WDR45B, ZNF35, NSUN6, HEPHL1, SIGLEC12, AASS, GAS2, CSF3R, RSPH9, BMPR1B, HDAC9, RAB11FIP4, GPR39, PROP1, INSYN1, SERTAD3, GRIN1, MAGOH, HLA-DOA, IL17C, CIB4, CERK, GRIK2, CCNA1, ARHGAP45, CLMP, PLK1, POU2AF1, PLEKHG6, PROSER2, KCNK17, ALDH3A1, MAP3K4, SYNPR, KCNN3, CLSTN2, SLC17A2, DYNC1H1, NOVA1, PPP1R3B, TTC38, LRFN5, PARP12, CAPN14, SEMA3C, GHSR, CDH13, CD86, BANP, DLK1, ANKRD53, CCK, DNAH8, UXS1, RFC1, TMEM243, B4GALT5, PROK1, TCOF1, BPIFB4, PPM1L, ACSL1, TENT5C, CDH20, CHRNB1, TNK2, TEKT4, PPP2R5C, LDHAL6A, PCBP3, DACH1, FLRT2, ACACA, PDLIM3, WWC2, GPR156, RXRA, BSX, CFLAR, WNT8A, HS3ST3B1, CADM3, TIE1, KLRD1, ARHGAP27, FYN, UBL4B, SPPL2B, KMT5C, CHST5, RUFY4, LMNTD1, ZBTB9, TSLP, PLEKHG4, LGALS3BP, ZFP36L1, PTGS2, PEBP4, CACNB2, RBM34, TAF8, DPF2, GCAT, LRRC4C, RAI14, DIPK1C, IQCE, ARHGAP26, ALDH2, WWTR1, GDNF, AMER3, CISH, APBB2, RAB21, TEAD3, GHR, HMSD, FBLN7, CLHC1, FGF17, CLDN14, FEM1C, SLC23A2, GLI2, AMH, ME1, TRAF1, NRXN2, ADARB2, CLEC14A, SLIT1, ITPKB, TMPRSS2, CYP2A13, FGF14, PLCL2, ITPKA, ATP8A2, SH2D7, FNDC3B, CDKL2, PLEC, THSD7A, SP6, PHIP, RAB3C, YOD1, LARP6, GLRB, GFI1, PRR12, TNFRSF1B, WASHC2C, YWHAZ, GSTO2, PTPRN2, FYB1, VPS53, RGS7, PHACTR2, MEIS2, IL18RAP, CRYBA2, VGLL2, KCNMA1, PRSS22, RIPOR1, ATXN1, FAM174B, RFTN2, NRG1, PPCDC, KCNJ5, LARP1, MAP3K5, AQP5, TSPOAP1, OR52M1, UQCC2, NUDT12, GRIA4, WBP2NL, MAS1L, NEDD1, CXCL6, ADAMTSL3, SNTG2, IFIT1, GFPT2, NUMA1, ITGB2, CABLES1, GUCY1A1, TRIM67, ABCG2, HIPK2, GNAQ, NPB, CHST13, WASF3, FAM161B, LHFPL6, NBEAL2, SLC7A14, NT5M, DMRT1, ZNF808, ST8SIA1, BDKRB2, GAN, CFAP70, ZNF703, NCOR2, TMPRSS6, SERPINB13, GPR55, KCNA7, GSTM2, GTF3C1, RWDD2B, TRPS1, ZNF518B, FLI1, EHHADH, CD300LB, ZBTB18, EDN1, RORA, OPN5, TLN2, COX10, RDX, CALCRL, TSTD1, HERC5, KRT222, CPLX2, DYNLT5, PLB1, CYP11B1, TNIP2, MAGI1, RAPGEF3, PERM1, MAP3K8, OSBPL1A, KRTAP5-7, LONP1, PRDM5, SESN3, METAP1D, GPHN, WNT9B, DLC1, P2RY6, FAM171A1, WASF2, ADGRB3, AHRR, VPS45, NOX3, SVIL, UQCRB, HTR5A, PRMT3, RNF8, GRID1, RARRES1, ISL2, CFHR5, CFTR, ANKFY1, ZDHHC5, NMU, CYREN, MACF1, SPRR4, PINK1, SRGAP3, SMARCE1, SMAD6, SERINC5, DYRK3, ZNF414, XXYLT1, NRXN3, TMEM131L, C9orf50, NRBF2, ITPR2, PLPPR5, SDC2, MKLN1, NAPB, BCAP29, DOCK6, PKNOX2, PTH1R, DLX5, CUBN, LRRC41, IQGAP1, PTPRB, BCL3, CFHR2, CACNG8, S1PR1, ZMAT3, LRRC27, NLGN1, TRAPPC9, CACNG3, KLC3, EPHA5, CAMK2B, KCNK4, MYO1E, COG3, DNAH10, AQP12B, PEX5L, GLS2, KMT5B, RINL, UBAC2, FRMPD1, IFRD1, FGF1, ATP4B, METTL16, MGAT4B, TNFRSF19, FDFT1, P2RX4, IRF8, NCOA2, MRPL1, TREM1, ANO9, TMEM108, SLC5A9, ADTRP, TRIM2, ST3GAL6, OSBPL10, LRRC71, ITGA6, MAML3, GRK6, MTARC2, ATP10A, PRR4, MAN1C1, OPCML, MICB, GRID2, GPR157, MATN3, FBN2, C7orf57, ATG4C, TNRC6B, DEFA5, MYBL1, PDE1B, ASF1A, ARHGAP25, WDR18, ANKRD50, TLE2, ERRFI1, CTSG, LTBP4, EIF4A2, ACTC1, DOC2A, LHX8, SPEF2, C11orf87, LIMS1, ZNF232, EFNA5, MB21D2, GNB1, PCDH8, KIF26B, HLX, LPP, TMEM25, SLC25A20, PIK3CD, METTL27, JPT1, RETNLB, TNF, EVPLL, LFNG, GSTM1, LEPR, SYNDIG1L, SORCS3, PCDHB8, ABCC4, EIF4E3, ETV6, KLK10, NUBPL, MCM5, ZNF878, SYN2, SLC12A7, PLA2G4A, PALLD, KBTBD8, STRADA, ATMIN, ATP13A4, UBXN10, SLC44A1, ZNF697, ZNF217, AXIN1, CCDC93, MEF2D, TSPAN14, S100A9, OR8U8, TSC22D1, LYPD6B, OLIG2, BCL2L14, IGFBP7, AGAP1, MAPK8IP2, NLRC4, DPYS, SDS, ZSCAN18, NAV1, RAP1GAP2, CD79B, NFIX, SLC9A3, RNF135, PTPRT, CLDN10, CNTN3, ADAMTS20, NTN1, TCF7, CASP9, SNAI2, APBB1IP, CCDC102A, SDC1, VANGL2, SPIB, C12orf42, GBX2, FGD4, GIPR, ZNF84, PTPRC, TP53BP2, SNCA, MAP1B, TMEM178A, KANK1, KCNQ3, COL23A1, VPS37B, MYO15B, HIVEP3, RPH3A, ZNF880, CCND1, SLC25A25, UNC5C, TBC1D13, LAMC3, MALL, BOD1L1, RAB43, TEF, ABTB3, LAMA4, MLLT1, GHDC, SREBF1, PUM1, HBD, NEGR1, PRMT7, RIMS2, SYT2, FGF20, PET117, ZFP42, MPEG1, PGBD1, RNF39, NCAPG2, GGPS1, GTF2H1, GIPC2, KIRREL3, BTN1A1, CIMAP1B, CMKLR1, RGS12, RAG1, AKR1C8, DOCK1, SP5, LTB, SERHL2, ARL5B, TRPM5, ZNF599, GNG11, ADGRG5, ZNF610, RBM20, KATNAL1, ARHGEF7, TMSB10, PRRX1, CLCNKB, ZSWIM5, SGPP2, MICU3, SAXO1, GCSAML, TNFAIP8, CBX5, RAB37, SAMHD1, APOBEC3H, CREB3L2, DCLK3, SURF4, MAGI2, NR5A2, DACT1, CCDC106, SCAND3, PDE11A, ICAM5, PTPRJ, PGLYRP1, KCNJ12, OLIG1, DIO3, CEBPE, NIPA1, PCDHB14, EEA1, FAM20A, DTX4, B3GNT4, PLOD2, HK2, KRTAP4-1, EXOC1, SLC12A6, ZNF709, ABLIM2, SLPI, CD19, ZMAT2, CCDC169, ARNT2, VAV2, LAMP5, SCNN1A, CNTNAP2, SLC35F5, ATP8A1, ADAM28, AIF1, EDDM3A, PLAG1, RUFY2, OR2H2, HLA-DPB1, SALL3, GRB10, ST3GAL3, PTN, DYRK1A, BORCS6, TPM4, GALNT14, TNXB, SYDE1, PIGU, SPTBN1, PAEP, NINJ2, HES5, PON3, HSD17B12, NDUFAF4, CTDSPL, ANK1, CLN8, RASSF8, CNNM2, BMP2, CYB5R1, IL16, SORCS2, DEUP1, SVOPL, KCNA4, CD1D, BCL11B, IL5RA, ETFBKMT, KCNN2, NHSL1, ADAM33, RNF212, SHOX2, ESRP2, WRAP73, RCBTB1, VASH2, SKIDA1, SPATC1L, SFRP2, FAN1, PATJ, CFAP418, DGKG, ANKRD28, CD59, PEX10, TTYH3, CSF1R, BCL6, RPH3AL, HOXA9, FDX1, FRAS1, C1QTNF2, DHRS4, ZMYM2, TEAD1, LAMC2, PTK2, SLC5A5, HNF4A, MPO, RAPGEF5, NSMCE1, TRAM1L1, EDN3, WNT9A, CORO2B, POLG, MACROD1, BRINP2, SORD, HNRNPL, TBXT, PPP3CB, PDE10A, RAB7A, PLEKHG3, FHAD1, FBXL16, GABRG3, KREMEN1, PCGF5, HELT, ARFGEF3, SCP2, SDCBP2, CDH15, CYTH1, WDR97, RERE, CPA3, PGGHG, NEMP2, CAV3, HLA-F, ZNF620, MAPK1, RAD51, NUDC, METTL22, SCRN1, ZAP70, ATAD5, ARHGAP22, CFAP161, NKX2-3, MARCO, KY, TNFSF10, CD5, ACHE, ZNF704, FKBP6, SMCO1, PGLYRP2, SELENOM, CCSER1, OR51S1, LZTS1, TSPAN1, CRLF1, RCAN1, ZNF343, PI4K2A, PRR23B, ZNRF2, MATK, GJA5, KIAA1549, NTM, TBCD, INHBB, EGLN3, CDH7, PCNT, RNMT, BAALC, TMEM63A, HLA-G, ATP9B, RBFOX2, BNC2, TGFB1I1, PFKL, PLD5, RAPGEF2, ACSF3, NLRC5, DLG2, G0S2, SIT1, FCGR2C, PIP5KL1, VIP, TRAF5, RALYL, VWCE, CREB5, CCR3, MAP3K9, GPR176, ROPN1L, TRIO, GRIA2, OAS1, MGAT5, SMYD3, TFR2, COL9A1, GCM2, DDX60, MT1B, FITM2, LMO4, EBF3, ESYT2, SCHIP1, JPH2, CTNNA2, ABLIM3, FADS2, RABGAP1L, RFX2, MEIS1, ADARB1, SARDH, STAT5B, TAC1, GALNT13, TRIM47, RPL41, IL1B, MS4A10, PDGFRA, FANCF

Column: ppat.1008678.s007.xlsx-Fig5-Gene_Symbol
Genes (33): IFNGR2, HLA-DRB1, TNFRSF19, TBX21, MX1, HLA-DOA, BCL6, TNFRSF21, IFIT1, TNF, TCF7, IL6, PLSCR1, DDX60, RUNX3, IRF7, OAS1, HLA-DPB1, TNFRSF1B, IKBKE, IL21R, JAK2, CTSZ, ISG15, IL21, CXCR5, USP18, IFI44L, CD86, IFITM1, HLA-DRA, MAVS, ADAR

Column: ppat.1008678.s006.xlsx-TableS5-Gene
Caption: and the strong relevance of DMPs in PARP9 as well as USP18 are evident (**S5 Table**)  Classificatory CpG positions into the groups of HIV-High or HIV-Low without CD4 counts correction (study dataset: GSE140800).p-value: Makes reference to the p-value of the regression model (without CD4 counts correction) applied to determine DMPs. CpG positions are ordered according the frequency of selection by random forest model. HIV-High = pVL > 50.000copies/ml. HIV-Low = pVL < 10.000copies/ml. Chr = Chromosome.(XLSX)  Click here for additional data file
Genes (44): GBP2, RUNX3, CIMAP1B, ATXN7L1, FARP2, GHR, SCRN1, C1GALT1, TCF7, PITPNC1, NAB1, HFE, ARHGEF7, PRKAR1B, GLB1L2, IL7R, MAML2, IFT140, SLFN12L, USP18, CERT1, CD247, LRFN3, TRIM40, CFAP45, LCP2, LY6E, RINL, HLA-A, STPG1, TNFRSF19, ANKFY1, TLK1, DZIP3, EEIG2, IRF2BPL, ITPKB, ZSCAN25, NINJ2, CTSZ, LY9, CXCR5, CMPK2, DOCK9
